Gene lists read by software from the paper's tables and supplementary files (Rummagene). Names were converted to human gene symbols, whatever the organism studied; row order is not kept.

Genes (5): BUB1 NDC80 PTPA SGO1 BIRC5
Column: fgene-04-00062.nxml--Targets
Caption: We examined the annotation for each protein and summarized the affected attributes in Table **1**  Functional effects of phosphorylation of kinetochore/centromere localized proteinsBUB1PP2AMAD1L1, MAD2L1NDC80SGOL1BIRC5AURKB, CDCA8, INCENP, BIRC5

Paper: PMC3636526
